Paper: PMC8597259
Source: Rummagene, which extracts columns of genes from supplementary tables. Genes are given as human symbols even where the study used another organism, and not in the table's order.

Column: 12920_2021_1129_MOESM4_ESM.docx-0-Gene
Caption: of the allelic data. The results suggested similar association pattern with T2DM (Additional file **4**)  Additional file 4: Table S4. Allelic association results of 70% and 50% random subsets in comparison to the total cohort
Genes (7): ADIPOQ, FEM1B, FST, FTO, INSR, IRS2, LEPR

Column: 12920_2021_Article_1129.nxml--Gene
Caption: in the genetic predisposition and development of any complex disease among males and females [4**7**]  Summary of allelic association results in the male and female subsets of T2DMP valueINSR1.38(1.10–1.74)–IRS22.04(0.99–4.22)INSIG2ADIPOQFTO1.29(1.04–1.61)1.31(1.05–1.65)LEPRFEM1FSTFBN30.72(0.53–0.99)ESR2PRKAG3c9orf3
Genes (11): ADIPOQ, ESR2, FBN3, FST, FTO, INSIG2, INSR, IRS2, LEPR, OCA2, PRKAG3

Column: 12920_2021_1129_MOESM5_ESM.docx-0-Gene
Caption: and insulin signaling pathways and supplemented with the results of our earlier study of 1**5**  Additional file 5: Table S5. The results of logistic regression analyses of the 15 SNP earlier studied in the same cohort and the patterns of association with T2DM, unadjusted and adjusted for covariates
Genes (8): CAPN10, CDKAL1, HHEX, IGF2BP2, IRS1, PPARG, SLC30A8, TCF7L2
